Source: Rummagene, which extracts columns of genes from supplementary tables. Genes are given as human symbols even where the study used another organism, and not in the table's order.

Genes (921): A1CF, ABHD17B, ABHD17C, ABL1, ABL2, ACBD3, ADAMTS15, ADCK2, ADCY9, ADNP, ADNP2, ADRA2C, AGFG2, AHCTF1, AHDC1, AKAP1, AKAP10, AKNA, ALG12, ALKBH4, AMER1, ANKRD30BL, ANKRD50, ANKRD60, ANKS1A, ANTXR2, APCDD1, AREL1, ARF6, ARHGAP21, ARHGAP23, ARHGAP35, ARHGAP42, ARHGAP8, ARHGEF11, ARHGEF16, ARHGEF18, ARHGEF2, ARHGEF3, ARHGEF7, ARID3A, ARID5B, ARL4C, ARL8A, ARMC8, ARSJ, ARTN, ASAP2, ASCL2, ASF1A, ASPM, ASPRV1, ASXL1, ATG16L1, ATL2, ATP1B1, ATP8B1, ATXN1L, AURKA, AXIN2, B3GNT2, B3GNT3, B4GALT5, B9D2, BAG5, BAHD1, BAMBI, BAZ1B, BCL11B, BCL7A, BCOR, BFAR, BICC1, BICD2, BIK, BIN3, BLM, BMP4, BMPR1A, BNIP2, BOK, BRF1, BTG1, BTN2A2, BTN3A1, BUB1B, BUD13, C11orf21, C16orf54, C1QTNF1, C1orf159, C2CD2, C9orf152, CABLES1, CACFD1, CAMKK1, CANT1, CARD10, CARMIL1, CASP7, CCDC102A, CCDC12, CCDC77, CCDC85C, CCDC88C, CCDC93, CCNB1, CCNB2, CCNJ, CCNJL, CCSAP, CD58, CDAN1, CDC25A, CDC25C, CDC34, CDC42EP2, CDC42EP4, CDC42SE2, CDC6, CDCA4, CDK17, CDK7, CEBPZ, CEMIP, CEMIP2, CENPB, CENPC, CENPE, CENPF, CEP85L, CEP89, CGN, CHD1, CHD8, CHERP, CHMP6, CHMP7, CHST10, CHST13, CHST3, CHSY1, CHTOP, CIAO3, CKAP5, CKS2, CLIP2, CNKSR3, CNOT2, CNOT6L, CNOT8, CNOT9, CNST, COA7, COIL, COL27A1, COX10, CRAMP1, CRK, CSNK1G1, CSTF1, CTCF, CTDP1, CTTNBP2NL, CUL1, CXXC5, CYTH1, CYTH3, DAB2, DAB2IP, DAG1, DAGLA, DAPK3, DBR1, DCBLD1, DCLRE1B, DCP1A, DCP1B, DCUN1D3, DDX20, DDX39B, DDX3X, DEPDC7, DFFB, DGCR2, DGKD, DGKG, DHRS3, DHX30, DHX32, DHX37, DHX57, DIABLO, DISP1, DLGAP4, DLGAP5, DNAJA2, DNAJB1, DNAJC5, DNMBP, DNMT3B, DOK1, DOK7, DOLPP1, DSEL, DTL, DUSP11, DUSP2, DUSP4, DYNC1LI1, DYRK1A, DYRK2, E2F6, ECE2, EEPD1, EFNB2, EGLN2, EID1, EIF4ENIF1, ELF1, ELL, EPHB3, ERCC6L, ERLEC1, ETS2, ETV5, EXO1, EXOG, EXOSC3, EXOSC6, EXTL3, F2RL3, FAM117B, FAM167A, FAM174B, FAM221A, FAM53B, FANCE, FANCF, FASTKD5, FBLIM1, FBXL16, FBXO31, FBXO42, FBXW11, FCHSD2, FEN1, FGD3, FGF18, FGF19, FGF3, FHDC1, FIGNL1, FLCN, FNBP1L, FNIP1, FNTB, FOSL2, FOXA3, FOXJ3, FOXK2, FOXN4, FOXQ1, FRMD8, FRS2, FUT1, FYN, FZD10, FZR1, GABRA1, GAREM1, GATAD2B, GCNT1, GEMIN4, GEMIN6, GEMIN7, GGNBP2, GIGYF2, GIT1, GJB1, GLYCTK, GMEB1, GMEB2, GNA11, GOLPH3, GOLPH3L, GPBP1, GPR119, GPR35, GPR39, GPRC5A, GRAMD1A, GRAMD1B, GRAMD2B, GRAP, GRWD1, GTF2B, GTF2IRD1, GTF3C2, GTF3C5, H1-2, H1-3, H1-4, H1-5, H2AC11, H2AC12, H2AC13, H2AC14, H2AC15, H2AC16, H2AC18, H2AC25, H2AC4, H2AC6, H2AC8, H2BC11, H2BC13, H2BC14, H2BC15, H2BC18, H2BC26, H2BC3, H2BC5, H2BC9, H3C1, H3C10, H3C11, H3C12, H3C13, H3C15, H3C2, H3C3, H3C4, H3C6, H3C7, H3C8, H4C1, H4C12, H4C13, H4C14, H4C2, H4C3, H4C4, H4C5, H4C8, HAS3, HAUS3, HAUS8, HDAC4, HDAC5, HDHD3, HEATR6, HILPDA, HIVEP2, HJURP, HMGXB3, HMGXB4, HNF1A, HNF4A, HOMEZ, HOXB8, HOXD9, HPDL, HPS6, HRH1, HSD17B7, HUNK, ICAM2, ICE1, IFFO2, IFIT5, IGF2BP1, IGHMBP2, IL10, IL17RD, IL4R, IL7R, INCENP, INO80D, INSL6, IP6K1, IPPK, IRAK2, IREB2, IRF2, IRF2BP2, ISM1, IST1, ISX, ITGA5, ITPKB, ITPRIP, ITPRIPL1, IVNS1ABP, IWS1, JADE2, JAG1, JAG2, JAKMIP2, JARID2, JDP2, JRK, KALRN, KANK1, KAT5, KAT6A, KBTBD2, KCNE3, KCNK10, KCNQ5, KDM2B, KDM6A, KDM7A, KEAP1, KIAA0232, KIAA1671, KIF11, KIF13B, KIF18B, KIF1B, KIF23, KIF3B, KIF3C, KIFC1, KITLG, KLF12, KLF13, KLF2, KLF3, KLHL25, KLHL26, KLHL9, KPNA2, KRT23, KRT83, LARP4B, LDLR, LDLRAP1, LEO1, LFNG, LHFPL6, LHFPL7, LIN54, LIPG, LMCD1, LMTK1, LNX2, LPIN2, LRCH1, LRIG1, LRRC1, LRRC61, LRRC8A, LRRC8B, LRRC8D, LTB, LTV1, LUZP1, MADD, MALSU1, MAP3K3, MAP4K3, MAP7D3, MAPK14, MAPKAPK2, MARCHF8, MARK2, MARK3, MB21D2, MBOAT1, MCM10, MCPH1, MEAK7, MED17, MED6, MELK, MFHAS1, MGAT5, MICA, MICAL3, MIER3, MIGA2, MINK1, MIOS, MISP, MLYCD, MMP15, MOB2, MRFAP1L1, MRPS17, MRPS31, MRTFA, MSH6, MTCL2, MTF2, MTMR12, MTMR3, MVK, MYB, MYCL, MYO10, NAA60, NAB2, NACC1, NACC2, NANP, NASP, NAV1, NAV2, NCAPH, NCK1, NCOA2, NCOA5, NDC80, NDEL1, NECTIN1, NEDD4L, NEDD9, NET1, NFE2, NFYA, NGDN, NHSL1, NOA1, NOB1, NOL11, NOTCH1, NR1H2, NR2F6, NRDE2, NRF1, NRIP1, NSUN7, NTSR1, NUDT4, NUP153, NUP35, NUP62, NUP85, NXPH3, PAF1, PAFAH1B1, PAFAH1B2, PAFAH2, PAGR1, PAK4, PAPOLG, PARG, PAX9, PCK1, PDCD10, PDGFA, PELO, PFKFB3, PGAP4, PHLDA1, PHLDB1, PHLPP1, PIAS1, PIAS4, PIK3R1, PIP4K2A, PLCH1, PLEKHA2, PLEKHF1, PLEKHF2, PLEKHG1, PLEKHG3, PLEKHG4B, PLIN2, PLK1, PLK4, PLLP, PLPP3, PLXNA1, PMM1, PMM2, POLA2, POLL, POLR1B, POLR3A, POLR3B, POP1, POU3F2, PPAN, PPARGC1B, PPFIBP2, PPIC, PPM1H, PPP1R12A, PPP1R26, PPP1R37, PPP2CA, PPP2R2C, PPP2R5B, PPP4R2, PPP4R3A, PRF1, PRKAG2, PRMT2IP, PROSER2, PRP4K, PRR15, PRUNE1, PSKH1, PSMG2, PTCD1, PTHLH, PTPN3, PTPRE, PWWP2B, PXDC1, PYM1, RAB11FIP4, RAB18, RAB20, RAB35, RAB40C, RAB43, RABIF, RAD52, RAF1, RAI1, RAP2B, RAPGEF2, RAPGEF6, RARB, RBM10, RBM14, RBM34, RBM38, RBM5, RBM7, RCOR1, RDH13, REXO1, REXO4, RFC1, RFWD3, RGL1, RGS14, RHPN2, RIN2, RIOK1, RIPK1, RIPK4, RLIM, RNF169, RNF19B, RNF216, RNF24, RNF4, RNF43, ROR1, RPP14, RPP38, RPTOR, RRP1B, RRS1, RTL6, RUMY1, RUNX1, RUNX3, RXRA, S1PR2, SAC3D1, SACK1F, SACK1G, SAMD10, SAP130, SAP30, SART3, SASH1, SASS6, SBNO2, SCN1B, SCN5A, SDC1, SDC3, SERPINF2, SETD5, SETX, SH2B3, SH2D4A, SH3BP4, SH3GL1, SH3PXD2A, SH3PXD2B, SH3RF1, SH3TC1, SHB, SHISA9, SHLD3, SHOC2, SHPK, SHROOM2, SHROOM3, SIK2, SIN3A, SIPA1L3, SLBP, SLC16A3, SLC16A5, SLC16A6, SLC25A12, SLC25A19, SLC25A29, SLC2A1, SLC38A2, SLC4A8, SLC52A3, SLC5A3, SLC6A5, SLITRK6, SMAD1, SMAD6, SMARCAD1, SMG9, SMURF2, SNN, SOWAHB, SOX2, SOX21, SOX8, SOX9, SP5, SPATA2L, SPECC1L, SPIRE1, SPNS2, SPRED1, SPRED2, SPRY1, SPSB1, SPTB, SQLE, SRC, SRGAP1, SRGAP2, ST3GAL2, STARD13, STBD1, STEAP1, STK38, STRADA, STX3, SUOX, SUSD3, SUSD6, SVIL, SYT17, SYT2, SYTL4, TAB1, TADA1, TANC1, TANC2, TAOK1, TBC1D2, TBC1D24, TBC1D25, TBC1D2B, TBK1, TBX2, TCF7L2, TEC, TET3, TEX19, TFEB, TFIP11, TGFBR2, TGFBR3, TGFBRAP1, TGIF2, TGS1, THEM6, THUMPD1, THUMPD3, TICRR, TIMM23, TIMM9, TIPE1, TJP3, TLE3, TM4SF1, TMEM102, TMEM125, TMEM131L, TMEM170A, TMEM68, TMEM70, TMPRSS2, TNFRSF10B, TNFRSF1A, TNFRSF1B, TNFSF10, TNRC18, TNRC6A, TNS3, TNS4, TOE1, TOR4A, TOX3, TP53BP2, TPO, TRAF2, TRAF3IP2, TRAF4, TRAF5, TRAIP, TRAM2, TRAPPC12, TRIB3, TRIM24, TRIM7, TRIM71, TRMT10C, TRPM2, TSKU, TSPAN14, TSPAN5, TTC4, TTI1, TTK, TTLL4, TXLNG, TXNDC11, UBAP1, UBE2G1, UBE2O, UBN1, UBOX5, UBR2, UBTD1, UBTD2, UCK2, UGCG, UNK, URB2, URGCP, USP35, USP36, USP42, USP7, UVRAG, VANGL1, VGLL4, VIRMA, VLDLR, VPS37B, VWA1, WAPL, WBP1L, WDCP, WDFY2, WDR43, WDR70, WDR75, WDR82, WDR91, WFS1, WIPF2, WNT10A, WNT11, WT1, WTAP, WWP2, XBP1, XKR8, XPO6, YJU2, ZBED4, ZBTB12, ZBTB14, ZBTB17, ZBTB4, ZBTB47, ZBTB7B, ZBTB7C, ZC3H4, ZDHHC5, ZDHHC7, ZFP91, ZFPM1, ZHX2, ZNF107, ZNF114, ZNF138, ZNF146, ZNF174, ZNF180, ZNF182, ZNF184, ZNF202, ZNF221, ZNF248, ZNF280C, ZNF282, ZNF407, ZNF41, ZNF443, ZNF45, ZNF473, ZNF48, ZNF496, ZNF529, ZNF624, ZNF639, ZNF672, ZNF675, ZNF683, ZNF697, ZNF71, ZNF746, ZNF775, ZNF777, ZNF792, ZNF836, ZNRF1, ZNRF3, ZSCAN32
Column: 41598_2024_58196_MOESM2_ESM.xls-Control_vs_sulfide_4_subex-Feature_ID

Genes (953): AATF, ABCF1, ABHD13, ACOT11, ACVR1B, ADAM8, ADAMTS14, ADAMTS18, ADGRG5, ADORA2B, ADRA1B, ADSS2, AEN, AFAP1, AFG3L2, AGFG1, AIMP2, AKAP13, AKAP8, AKTIP, AMACR, AMBRA1, AMD1, AMMECR1L, AMZ1, ANGPTL2, ANKFY1, ANKLE2, ANKRD11, ANKRD16, ANKRD23, ANLN, AP1G1, AP4B1, AP4M1, AP5B1, APAF1, ARFGAP1, ARFGEF1, ARHGAP11A, ARHGAP17, ARHGAP27, ARHGAP32, ARHGAP42, ARHGEF19, ARHGEF35, ARHGEF4, ARID3B, ARK2N, ARL4A, ARRDC2, ARVCF, ASB13, ASB7, ASXL2, ATAD2B, ATAD5, ATG101, ATP10D, ATXN7L2, ATXN7L3, ATXN7L3B, AXIN1, BAG2, BAG4, BAIAP2, BAZ1A, BCAN, BCAR1, BCAR3, BCL11A, BCL2L1, BEND3, BICDL1, BOD1, BRAP, BRCA2, BRD4, BRIX1, BTBD8, BTRC, BUB1, BYSL, C12orf43, C19orf12, C1orf226, C21orf91, C22orf23, C2orf69, C3orf62, C5orf34, C8orf76, CACHD1, CACUL1, CARHSP1, CASP3, CASZ1, CAVIN2, CBLB, CBX2, CC2D1A, CCDC110, CCDC127, CCDC186, CCDC32, CCDC85B, CCNT1, CCNT2, CDC27, CDC42EP3, CDC42SE1, CDC7, CDCA2, CDCA8, CDIP1, CDK12, CDK8, CDRT4, CDX2, CEBPG, CENPO, CEP170, CEP85, CGNL1, CHAF1A, CHD7, CHKA, CHMP1B, CHRM3, CHRNA10, CHST12, CHST15, CLDN4, CLDN5, CLRN3, CMTR2, CNNM3, CNOT10, CNOT12, CNTRL, COG3, COLGALT2, CPSF4, CRACD, CRCP, CREB1, CREB3L2, CRHR1, CRKL, CRYBG2, CSF1, CSK, CTDSP1, CTDSPL, CUEDC1, CUL2, CWC22, CWC25, CYB561D1, CYP24A1, CYP2R1, DAGLB, DCAF1, DCAF16, DCUN1D5, DDX11, DDX23, DDX59, DEDD2, DENND2B, DENND6A, DEPDC5, DGAT2, DGCR8, DHX35, DIP2B, DISC1, DISP2, DLG3, DNAJC2, DOP1A, DTNBP1, DUS2, DUSP16, DVL1, E2F2, E2F3, EDRF1, EEIG1, EFNB1, EGLN1, EHD1, EHF, EIF1AD, ELMO2, ELOVL6, EME1, EMG1, EN2, ENDOD1, ENTPD6, EP300, EPC1, EPC2, EPG5, EPHA2, EPHA3, EPHB4, EPS15L1, ERBIN, ERCC4, ERCC5, ESCO1, ESPL1, ESRRA, ETV6, EXD2, EXOC1, EXOSC10, EXOSC2, EXOSC4, EXOSC9, EXPH5, EXT1, FADD, FAM110C, FAM156B, FAM43A, FANCC, FASTKD2, FBXL18, FBXL19, FBXO28, FBXO33, FBXO34, FBXO45, FERMT2, FGA, FHIP1A, FHOD1, FKRP, FOXK1, FOXO3, FOXP1, FRAT2, FRK, FRMD4B, FRY, FUT2, FUT8, FYCO1, FZD5, GAB2, GALNT10, GARRE1, GBF1, GCNT2, GEMIN2, GEMIN5, GFOD1, GFOD2, GID4, GINS1, GINS3, GJC1, GLCE, GMNN, GNA12, GNL2, GNPTAB, GPAT4, GPATCH1, GPATCH11, GPATCH2, GPATCH8, GPBP1L1, GPR132, GPRC5C, GRHL1, GSE1, GTF2E1, GTPBP2, GTSE1, H1-0, H2AC17, H2BC12, H2BC17, H2BC21, H3C14, H4C11, H4C16, HAPSTR1, HARS2, HAS2, HCFC2, HDAC7, HEATR3, HERPUD2, HIC2, HIF1AN, HIRA, HIVEP1, HMG20A, HMGA2, HMGCR, HNF1B, HNRNPDL, HNRNPF, HOXB4, HOXB6, HPS4, HS6ST1, HSF2, HSFX2, HSPA1B, HSPA5, ICOSLG, IFNGR2, IFNLR1, IKBKE, IL10RB, IL20RA, IL22RA1, INAVA, INHBB, INSIG1, INSIG2, IPMK, IQSEC1, ISCA2, ISG20L2, JADE1, JAGN1, JCAD, JKAMP, JMJD1C, JMJD4, JPH1, JUND, KANK2, KAT7, KATNIP, KBTBD4, KBTBD7, KCMF1, KCNJ11, KCNK6, KCTD1, KCTD20, KCTD21, KDM3A, KDM4A, KDM4B, KDM5A, KDM8, KIAA1549L, KIF12, KIF18A, KIF21A, KIF21B, KIF24, KIF26A, KIF7, KIFBP, KIN, KIRREL1, KLF11, KLF5, KLHDC10, KLHL18, KLHL21, KLHL22, KLHL23, KMT2E, KNSTRN, L3MBTL2, LATS2, LCMT2, LEMD1, LEMD3, LGR4, LGR5, LHFPL2, LIMD1, LIPE, LMNTD1, LONRF1, LONRF3, LPCAT1, LRFN1, LRFN4, LRIF1, LRP6, LRRC20, LRRC3, LRRC47, LSG1, LUC7L3, LZTS2, MAB21L4, MACO1, MAGEF1, MAGI1, MAP3K1, MAP3K9, MAPK6, MAPKAPK5, MARCHF7, MARCKS, MARF1, MAST4, MAT2A, MATCAP2, MAU2, MAVS, MBD2, MBP, MBTD1, MCAT, MCL1, MCMBP, MDFI, MDM2, MED11, MED13, MED22, MED27, MED4, MEGF9, MEIS1, METTL1, METTL13, METTL16, METTL4, MEX3A, MFN1, MFN2, MGAT1, MGAT2, MGME1, MIDEAS, MIS18BP1, MLLT1, MMACHC, MOGS, MORC2, MPRIP, MPST, MRM3, MRPL14, MRPL15, MRPL17, MRPL36, MRTFB, MSL2, MT1F, MTCL1, MTFP1, MTFR2, MTHFS, MTMR14, MTMR4, MTRFR, MYLK2, MYO18A, MYT1, NAA15, NAA30, NACA2, NAT10, NCALD, NCAPG, NCK2, NDE1, NELFA, NEU3, NEURL1B, NFE2L1, NFIL3, NFKBIA, NFRKB, NFYC, NGEF, NIF3L1, NIFK, NIPA1, NIPBL, NKD1, NKD2, NME6, NMNAT3, NOL4L, NOP16, NOP2, NPIPB3, NPLOC4, NR2F1, NRBP1, NRP2, NSD1, NSD3, NSMCE4A, NSUN4, NT5DC3, NUMA1, NUP98, OBI1, OCLN, OPA3, OPRD1, OPRL1, ORAI3, OSGEPL1, OTUD3, OTUD4, OTULIN, OTULINL, OVOL2, PALM2AKAP2, PAN3, PANK1, PANK2, PANK4, PARD6G, PARP2, PATZ1, PCBP1, PCNA, PCNX3, PCYT1B, PDCD11, PDCD2L, PDE4D, PDGFB, PDP1, PDP2, PEAK1, PELI1, PELP1, PFKFB4, PGPEP1, PGS1, PHACTR3, PHAF1, PHETA1, PHF23, PHF3, PHRF1, PI4K2A, PIK3C2B, PIK3C3, PIK3CB, PIM3, PINX1, PIP5K1C, PITPNB, PITX1, PKD1, PKN2, PKNOX1, PLAA, PLEC, PLEKHA6, PLEKHA7, PLXNA2, PMEPA1, PNRC2, POC5, POGK, POLD3, POLR1A, POLR1E, POLR3E, POLR3H, POLRMT, POU2F1, PPARD, PPP1R10, PPP1R13B, PPP1R8, PPP1R9B, PPP2R2D, PPRC1, PRAG1, PRCC, PRDM1, PRDM16, PRMT6, PRMT9, PRPF3, PRPF38B, PRR12, PRR5, PRR5-ARHGAP8, PRRC2A, PRRC2C, PSD4, PSMC6, PTCH1, PTEN, PTPN1, PTPN9, PTPRB, PTPRJ, PTRH2, PUM1, PUM2, PUS1, PVR, PWP2, QRICH1, RAB11FIP1, RAB11FIP2, RAB11FIP3, RAB12, RAB36, RAB9A, RAD54L, RALA, RALGDS, RAMAC, RANBP2, RANBP3, RAP1GAP2, RAPH1, RASA1, RASA3, RASAL1, RB1CC1, RBBP5, RBFA, RBM12B, RBPMS, RBSN, RELT, RESF1, REST, RETREG3, RGPD8, RGS3, RHBDF2, RHOBTB2, RHOT1, RICTOR, RIF1, RILPL1, RLF, RMND1, RNF121, RNF145, RNF185, RNF220, RNMT, RPP25, RPRD2, RPS6KC1, RPUSD1, RPUSD4, RRBP1, RRP1, RRP12, RSBN1, RTF1, RUBCN, RUNDC1, RYBP, SAMTOR, SAP30L, SAPCD2, SAYSD1, SBNO1, SCAF4, SCAF8, SDE2, SDHAF1, SEC16A, SEC22A, SEMA3F, SEMA4B, SENP2, SERAC1, SESN1, SESN3, SETD1A, SFMBT1, SGMS1, SGO2, SGSM1, SH3D19, SH3TC2, SHF, SIK3, SIM2, SIPA1L1, SIRAL1, SIRAL2, SIRPA, SKA1, SLC10A4, SLC10A7, SLC16A9, SLC17A5, SLC19A1, SLC19A2, SLC1A5, SLC20A1, SLC20A2, SLC25A32, SLC25A37, SLC29A3, SLC2A12, SLC2A6, SLC35E1, SLC38A12, SLC43A2, SLC46A1, SLC66A1, SLC66A2, SLC71A1, SLC8B1, SLFNL1, SMAD3, SMAP2, SMARCAL1, SMC3, SMO, SMTN, SMURF1, SMYD4, SNAP47, SNAPC4, SNW1, SNX11, SNX8, SORBS1, SOX13, SOX4, SOX5, SP1, SPATA13, SPC25, SPEN, SPIN4, SPOP, SPRY2, SPRYD3, SRCAP, SREBF1, SRP19, SRPK2, SRRD, SRSF3, SS18L2, SSPN, SSTR5, ST14, ST3GAL4, ST6GAL1, ST6GALNAC6, STAMBPL1, STARD7, STEAP1B, STK24, STK35, STOX1, STRIP1, STRN3, STX12, SUFU, SURF6, SYNE3, SYNRG, SYT1, TACC2, TADA2A, TAF1A, TAF6L, TARDBP, TASOR, TASOR2, TBC1D10A, TBC1D10B, TBC1D14, TBC1D20, TBC1D22B, TBC1D23, TBC1D30, TBCCD1, TBP, TDP1, TEAD4, TECPR1, TECPR2, TEF, TEFM, TENT4A, TFAP4, TFB1M, TFB2M, TFCP2, TFCP2L1, THAP4, TIFA, TIMM22, TIPARP, TJP2, TLDC2, TLK2, TMC5, TMED3, TMEM127, TMEM131, TMEM139, TMEM184B, TMEM201, TMEM250, TMEM267, TMEM41A, TMEM62, TMPRSS5, TNFAIP8, TNIP1, TNK1, TNRC6C, TOB2, TOMM40L, TOMM70, TOP3A, TOP3B, TOPORS, TP53RK, TPR, TPRA1, TPST2, TPX2, TRERF1, TRIB1, TRIM15, TRIM2, TRIM26, TRIM27, TRIM35, TRIM68, TRIM8, TRIP10, TTC14, TTF1, TUFT1, TULP3, TXLNA, TXNDC15, UBAP2L, UBE3C, UBIAD1, UBR5, UBXN10, UHRF1, UIMC1, UMPS, USP20, USP22, USP31, USP43, USP54, USP8, UTP14A, UTP14C, UTP18, VAV2, VCF1, VDR, VKORC1L1, VPS26C, VPS33B, VPS37C, WDR3, WDR33, WDR47, WDR81, WHR1, WIPF3, WWC1, XPO1, XXYLT1, YARS2, YEATS4, YLPM1, YTHDC1, YTHDF3, ZBTB45, ZBTB7A, ZC2HC1C, ZC3H11A, ZC3H18, ZCCHC14, ZCCHC8, ZDHHC14, ZDHHC23, ZFAND5, ZFP14, ZFP30, ZFP64, ZFP69, ZFYVE27, ZFYVE9, ZHX3, ZIC2, ZMIZ1, ZNF12, ZNF195, ZNF205, ZNF225, ZNF227, ZNF257, ZNF260, ZNF266, ZNF316, ZNF320, ZNF322, ZNF343, ZNF345, ZNF346, ZNF362, ZNF410, ZNF417, ZNF445, ZNF483, ZNF566, ZNF584, ZNF600, ZNF609, ZNF618, ZNF638, ZNF649, ZNF653, ZNF674, ZNF678, ZNF696, ZNF703, ZNF710, ZNF711, ZNF74, ZNF747, ZNF784, ZNF786, ZNF787, ZNF799, ZNF92, ZNFX1, ZSCAN25, ZSCAN5A, ZXDC, ZYG11B
Column: 41598_2024_58196_MOESM2_ESM.xls-Control_vs_sulfide_4_subex-Feature_ID_1

Genes (922): AARS1, AASDH, ABCB1, ABCF3, ABHD6, ABLIM2, ABRAXAS2, ACOT4, ACSL3, ACTR8, ADAM19, ADAMTSL5, ADAP1, ADAT2, ADCY3, ADGRA3, AEBP2, AFAP1L2, AFDN, AGAP3, AGMO, AHR, AHRR, AJUBA, AKAP8L, AKIRIN2, ALG2, ALKBH1, ALS2CL, AMIGO2, AMPD2, ANKHD1, ANKRD44, ANKRD54, AOPEP, AP2A2, AP5S1, AP5Z1, APBA3, APBB2, APC, APEX2, APPBP2, ARAP1, ARHGAP26, ARHGAP39, ARID1A, ARID1B, ARID4B, ARL17A, ARMC5, ARMC6, ARMC7, ARMCX5, ARNT, ARNT2, ASB4, ASB8, ATF4, ATF5, ATL1, ATP2B1, ATP5MF-PTCD1, ATP6V1B2, ATP7B, ATR, AUNIP, AURKB, AVPI1, B3GALT6, B4GALT1, BAK1, BATF, BCL7B, BCL9, BCL9L, BCR, BHLHE40, BMP2K, BOD1L1, BRAT1, BRD2, BRD3, BRD3OS, BRF2, BRME1, BTBD10, BTBD16, BTBD3, BTBD7, BTBD9, BTN3A2, BUB3, C10orf88, C11orf65, C19orf44, C1QTNF2, C1orf116, C4orf46, C6orf47, CACNG4, CALHM3, CAMSAP2, CAMSAP3, CAND1, CAPN15, CASP8, CASP9, CBFA2T2, CBX6, CC2D1B, CCDC112, CCDC117, CCDC126, CCDC22, CCDC43, CCDC6, CCDC61, CCDC71, CCDC97, CCM2, CCNA2, CCNQ, CDC14A, CDC40, CDC5L, CDCA7, CDHR5, CDK5RAP1, CDKN2AIP, CDPF1, CDR2L, CDS1, CDT1, CDV3, CELF1, CELSR3, CENPL, CEP152, CEP164, CEP350, CEP68, CFAP298, CHD6, CHEK2, CHMP4C, CHST11, CIPC, CITED1, CKAP4, CLCN7, CLDN12, CLK4, CNNM4, COG2, COG8, COL9A2, COMMD5, CPLANE2, CPSF7, CPTP, CRACR2B, CREBBP, CSTF2T, CTAGE4, CTBP2, CTDSP2, CTU1, CUL3, CUTC, CXCL1, CYBC1, CYP2D7, CYREN, CYTH2, DBF4, DBF4B, DCAF10, DCBLD2, DDIAS, DDX17, DDX24, DDX31, DDX42, DENND5B, DHX16, DLL4, DMAP1, DNAJA1, DNAJA3, DNAJC6, DNASE1L2, DOCK4, DOCK9, DPH1, DPH5, DSTYK, DYRK3, DZIP1, E2F4, E2F5, E2F7, EDA, EDC3, EDEM3, EED, EEF2K, EEFSEC, EHD4, EIF3A, EIF4E, EIF5B, ELL2, ELOVL5, ELP2, ELP3, ELP6, EMP2, EOLA1, EPHB2, EPN2, EPOP, ERBB2, ERC1, ERN1, ERVMER34-1, ESYT3, EVA1A, EVI5L, EVPL, EXOC6, EZH2, F3, FAM111B, FAM171A1, FAM187A, FAM219A, FAM222B, FANCA, FARSA, FBH1, FBXO10, FBXO11, FBXO41, FBXO46, FCHO1, FEM1B, FGD4, FGD5, FGFR3, FHIP1B, FHIP2A, FHOD3, FKBP15, FLYWCH1, FMN1, FNIP2, FOXL2, FOXN2, FOXO6, FOXP4, FRMD6, FRYL, FSAF1, FSTL4, FZD2, G2E3, GABPB1, GAK, GALNT18, GAPVD1, GAR1, GATA6, GCLC, GDF15, GDPD5, GDPGP1, GFER, GFI1, GGA1, GGA3, GIT2, GLCCI1, GMPS, GNB1L, GNL3, GOLGA5, GOPC, GORASP2, GOSR1, GPCPD1, GPM6B, GPR157, GPR158, GPRASP2, GPRIN1, GRB7, GSK3B, GTF3C4, GTPBP4, H2AC19, HBE1, HEATR5B, HIF1A, HK2, HLCS, HMGCS2, HMMR, HOXA10, HOXA5, HOXB3, HOXC11, HS3ST5, HSD17B2, HSPA14, HYAL2, HYCC2, IFNAR1, IFNAR2, IGF1R, IKBKB, IKZF4, IMP3, INF2, INO80, INPP1, INPP5A, INPP5F, INPPL1, INTS14, INTS15, INTS2, INTS8, INTS9, IP6K2, IQCH, IQCJ-SCHIP1, IRF1, IRF2BP1, IRS1, ISCA1, ITCH, ITPRID2, ITSN2, JMY, KCNK5, KCTD10, KCTD3, KCTD7, KDF1, KDM2A, KIAA1549, KIAA1586, KICS2, KIF15, KIF20A, KIF2C, KIZ, KLHDC2, KLHL12, KLHL15, KLHL36, KMT5B, KNL1, KNOP1, KPNA6, KRT19, KRT6B, LAMB3, LARGE1, LCK, LENG1, LGR6, LIMK2, LIN37, LMAN2L, LMO2, LPAR2, LPAR5, LPIN3, LRCH3, LRIG2, LRP12, LRRC27, LRRC42, LRRK1, LUC7L, LYPD3, MACIR, MAFK, MAK16, MALT1, MAML1, MAML2, MAP1A, MAP1S, MAP2K3, MAP2K4, MAP2K7, MAP3K11, MAPKBP1, MAST2, MATCAP1, MAX, MCM3AP, MED21, MED8, MEF2D, MET, METTL14, MFSD2A, MGRN1, MIA2, MID1, MID1IP1, MIDN, MIEF2, MIIP, MINPP1, MIS12, MISO1, MKLN1, MKNK2, MLLT3, MLX, MLXIP, MN1, MND1, MOB3A, MOB3C, MPHOSPH8, MPLKIP, MRPL27, MRPL39, MRPL50, MRPS22, MSANTD4, MSRB1, MTA3, MTERF2, MTERF3, MTG2, MTHFSD, MTIF3, MTMR10, MTPAP, MTSS2, MX2, MYC, MYCBP2, MYO1C, MYO1E, MYO9B, MYORG, N4BP1, NAA38, NAA40, NAGK, NBEAL2, NBPF12, NBPF4, NCBP3, NCKAP5L, NCOA1, NDST1, NDUFAF5, NEU4, NF2, NFATC2, NFIA, NFIX, NFX1, NINJ1, NKIRAS1, NKRF, NMI, NOC4L, NOCT, NOD1, NOL9, NOM1, NPAT, NPC1, NR6A1, NRBF2, NRP1, NSUN3, NSUN5, NUDCD3, NUDT19, NUFIP1, NUFIP2, NUP160, NUP214, NUP42, OCEL1, OFD1, OGFOD1, ORAI1, ORC4, ORC5, OSBP2, OSBPL11, OSBPL5, OTUB2, OTUD1, OTUD7B, OXR1, OXSM, P2RX4, PACSIN2, PALB2, PANK3, PANX1, PAQR8, PARD6B, PARP10, PARP9, PBX2, PCDHB12, PDE12, PDE7A, PDE8A, PDF, PDPK1, PDS5B, PEDS1, PEX14, PHACTR4, PHAX, PHC2, PHF2, PHF20, PHLDA3, PHLPP2, PHOSPHO1, PHYHIPL, PICK1, PIK3R4, PIP5K1A, PKN3, PKP2, PLA2G15, PLAGL2, PLEKHA5, PLEKHH3, POC1A, POFUT1, POFUT3, POGZ, POLDIP3, POLE2, POLR1G, POLR2B, POLR2D, POM121C, POMK, POTEC, POU2AF3, PPFIA1, PPHLN1, PPM1B, PPM1D, PPP2R3C, PPP3CC, PPP6R3, PRDM10, PRDM11, PRDM15, PREB, PRKD2, PRMT7, PRR14L, PSD2, PSMD5, PSMD6, PSMG4, PSORS1C1, PTGFRN, PTK2B, PTPN14, PTPN21, PUF60, PUS3, PWP1, PWWP2A, PXDN, QRSL1, RAB14, RAB33B, RABEP2, RAD54B, RAD54L2, RAE1, RALGAPB, RANBP10, RAPGEF1, RAPGEFL1, RARS1, RASAL2, RASGEF1B, RASSF7, RBFOX2, RBM14-RBM4, RBM20, RBM23, RBM25, RBM28, RBM39, RBM47, RCCD1, RCL1, RCOR2, RDH10, REL, RELA, REPS1, RETREG2, REV1, REV3L, RFX1, RGMA, RGPD3, RGS19, RHEBL1, RHOBTB1, RIGI, RMND5B, RNF139, RNF144B, RNF168, RNF2, RNF214, RNPS1, ROCK2, RPP25L, RPUSD2, RSBN1L, RSPRY1, RTKN, RUMY2, SACK1H, SAFB, SAP30BP, SCAPER, SCYL3, SDF2L1, SEC24B, SEMA4C, SEMA4F, SEMA7A, SEPHS2, SETDB1, SFSWAP, SFXN5, SGSH, SH3BP5L, SHQ1, SHROOM1, SIK1, SIL1, SIMC1, SIPA1, SIRT1, SIRT6, SIX1, SKI, SLAIN1, SLC12A7, SLC16A14, SLC24A1, SLC25A17, SLC27A4, SLC35A1, SLC35E2B, SLC35F6, SLC35H1, SLC37A1, SLC37A3, SLC38A9, SLC45A3, SLC45A4, SLC49A4, SLC6A19, SLC7A1, SLC7A4, SLC9A6, SLCO3A1, SLCO4A1, SLMAP, SLX4IP, SLX9, SMAGP, SMCO4, SMIM12, SMIM3, SNAPC1, SNRK, SNRNP35, SNRNP70, SNUPN, SNX29, SNX30, SOCS6, SON, SORBS2, SORT1, SOS1, SP3, SPATC1L, SPHK2, SPIN2B, SPRY4, SRARP, SRP68, SRSF2, SRSF4, SRSF6, SRSF7, SSBP2, SSH2, STAM, STAU1, STEAP3, STIL, STIM2, STK17A, STK40, STON2, STPG1, STRN4, STX18, SUN2, SWSAP1, SYNGR2, SYNJ2, TACO1, TAF5, TAF5L, TANGO6, TBC1D4, TBC1D9, TCEAL8, TCF20, TCHP, TEDC1, TENT4B, TENT5C, TEX10, TEX30, TGFBR1, THADA, THAP9, THOC1, TIGD5, TINAGL1, TINF2, TJP1, TK2, TLK1, TMEM11, TMEM144, TMEM165, TMEM168, TMEM17, TMEM171, TMEM18, TMEM185B, TMEM248, TMEM268, TMEM39A, TMEM39B, TMEM60, TMEM63A, TMEM86B, TMF1, TMPRSS3, TMSB15B, TNFRSF10A, TNKS, TNKS2, TOP2A, TOPBP1, TOR1B, TP53BP1, TP73, TPCN2, TPGS1, TRAF6, TRAFD1, TRAK1, TRAPPC10, TRIAP1, TRIB2, TRIM11, TRIM13, TRIM16, TRIM47, TRIO, TRMT44, TRMT61A, TSC1, TSC22D1, TSLIG3A, TTC27, TTLL11, TTLL12, TUBB2B, TUG1, TXNL1, TXNL4B, TYW1, TYW2, U2SURP, UBC, UBE2R2, UBE2T, UBE3A, UBL4A, UBTF, UBXN7, UCN2, UHRF2, ULK1, USF1, USP1, USP15, USP3, USP30, USP37, USP47, USP9X, USPL1, UTP15, UTP20, UTP25, UTP6, VAV1, VEZF1, VHL, VIPAS39, VPS18, VSIR, WBP4, WDR19, WDR44, WDR5, WDR6, WDR89, WNT6, WWP1, XRCC4, XYLT2, YTHDF1, ZBTB18, ZBTB24, ZBTB33, ZBTB34, ZBTB40, ZBTB42, ZC3H14, ZC3HC1, ZCCHC2, ZCCHC7, ZDHHC18, ZFP36L2, ZFP62, ZFX, ZFYVE1, ZKSCAN3, ZMYND8, ZNF101, ZNF16, ZNF160, ZNF17, ZNF2, ZNF207, ZNF212, ZNF217, ZNF232, ZNF234, ZNF235, ZNF28, ZNF281, ZNF283, ZNF292, ZNF3, ZNF318, ZNF329, ZNF347, ZNF420, ZNF431, ZNF444, ZNF468, ZNF485, ZNF518A, ZNF543, ZNF551, ZNF557, ZNF561, ZNF562, ZNF592, ZNF595, ZNF608, ZNF611, ZNF620, ZNF627, ZNF628, ZNF687, ZNF691, ZNF692, ZNF708, ZNF740, ZNF749, ZNF765, ZNF770, ZNF780A, ZNF839, ZSCAN12, ZSCAN29, ZW10, ZZZ3
Column: 41598_2024_58196_MOESM2_ESM.xls-Control_vs_sulfide_4_subex-Feature_ID_2

Genes (920): ABCC10, ABCG2, ABT1, ABTB2, ACCS, ACER2, ACIN1, ACSL1, ACTR1A, ACTR5, ACVR2B, ADAMTS20, ADAMTS9, ADARB1, ADGRG1, AFG2B, AGAP1, AGAP4, AGGF1, AKAP9, ALDH1B1, ALG6, ALKBH8, ALS2, AMDHD2, ANAPC1, ANAPC4, ANAPC7, ANKHD1-EIF4EBP3, ANKIB1, ANKRD40, APOL2, ARFIP1, ARHGAP22, ARHGEF1, ARHGEF10L, ARHGEF39, ARHGEF40, ARHGEF5, ARID2, ARID4A, ARID5A, ARMC1, ARMC9, ARRB1, ATG3, ATG5, ATP23, ATP2A2, ATP2A3, ATP6V1H, ATXN1, AVL9, BBS10, BCAS2, BCL3, BIRC6, BLOC1S3, BLTP3A, BMP5, BMP7, BMS1, BORA, BPTF, BRCA1, BRD1, BRD10, BRD8, BTF3L4, C11orf52, C14orf119, C14orf132, C15orf61, C18orf21, C19orf47, C1GALT1C1, C1RL, C1orf115, C1orf174, C1orf210, C2orf68, C2orf72, CACNA1H, CACNB1, CAD, CAMKK2, CASD1, CASP2, CBR1, CC2D2A, CCNF, CD276, CD2BP2, CDC20, CDC25B, CDC42BPG, CDC42EP1, CDCA3, CDCA7L, CDCP1, CDK1, CDK9, CDKL5, CEBPB, CENPA, CENPI, CEP250, CEP55, CEP57, CERS5, CHD9, CHIC1, CHIC2, CHST14, CIT, CKAP2, CLASP1, CLASRP, CLCN4, CLCN5, CLDN3, CLIC5, CLMN, CLOCK, CLSPN, CNOT1, CNOT11, COA5, COBL, COL1A1, COQ10B, CPAP, CPSF3, CRB2, CREBZF, CROCC, CRYBG3, CSE1L, CSNK1D, CSNK2A1, CSTF3, CTDSPL2, CTNS, CTR9, CWF19L2, CX3CL1, DAXX, DBN1, DCAF4, DCAF5, DCLRE1C, DCTN5, DCUN1D4, DDI2, DDX10, DDX3Y, DDX5, DDX50, DDX55, DDX56, DEAF1, DENND2C, DENND4B, DENND5A, DET1, DEXI, DHODH, DHRS13, DHRS7B, DHX15, DHX33, DHX34, DHX8, DICER1, DIDO1, DIMT1, DIS3L2, DIXDC1, DKC1, DKK3, DLG5, DMTF1, DNAJB4, DNAJC12, DNAJC14, DNAJC17, DNAJC18, DNAJC22, DOCK11, DOT1L, DPF2, DPH7, DRC4, DST, DTX3L, DUSP7, E2F1, E2F8, E4F1, EAPP, EEF1E1, EFCAB11, EHMT1, EIF1B, EIF3B, EIF3M, EIF4A3, ELF4, EMC8, EMILIN2, EML4, EML5, EPB41L4B, EPHA1, ERBB3, ERCC3, ERF, ERI1, ERICH1, ERMAP, ERRFI1, ESRP1, ETAA1, EXOC3, EZH1, EZR, F2RL1, FAF1, FAM120B, FAM171A2, FAM174A, FAM217B, FAM234A, FAM47E, FAM53C, FAM89A, FANCM, FARS2, FASTKD1, FASTKD3, FASTKD4, FBXL12, FBXL3, FBXO21, FBXO30, FBXO36, FBXO38, FBXW2, FERRY3, FIP1L1, FIRRM, FKBPL, FMNL3, FNDC3A, FOXA2, FOXP2, FRMD4A, FXR1, GCC2, GGA2, GIPC1, GLA, GLOD4, GMIP, GMPR, GORAB, GPANK1, GPATCH3, GPHN, GPKOW, GPSM1, GPSM2, GRAMD4, GRPEL2, GRTP1, GTF3C3, GTPBP3, H2AX, H6PD, HCN3, HDAC9, HDIP1, HDX, HEATR1, HEATR5A, HECTD1, HELB, HERPUD1, HIP1R, HMGB3, HMOX2, HOMER1, HOOK2, HPF1, HPS5, HSD17B11, HSPA8, HSPBAP1, HTRA2, IFNGR1, IFRD1, IGBP1, IGF2BP2, IGF2BP3, IGSF3, IKBKG, IL17RA, IL1R2, ILKAP, ING5, INIP, INPP5B, INSR, INTS13, INTS5, IQCE, IRF5, IRGQ, ITPKA, JADE3, JHY, JPT1, KANSL2, KANSL3, KATNA1, KATNBL1, KCNH8, KCNJ2, KCTD14, KCTD15, KCTD2, KDM5B, KHDC4, KIAA0513, KIAA2013, KIF13A, KIF16B, KLC3, KLF16, KLHDC8B, KLHL31, KLHL42, KMT2A, KMT2C, KRAS, KREMEN1, KRI1, KSR1, LAMA3, LATS1, LCLAT1, LCOR, LEMD2, LMBR1L, LMO4, LNP1, LRATD2, LRRC45, LRRC8C, LRRN4, LSM10, LSM11, LTBR, LYN, MAGI3, MAN1B1, MANBAL, MAP3K14, MAP3K2, MAP6D1, MAP7D1, MARCHF9, MARVELD2, MARVELD3, MAST3, MBD3, MBD4, MBIP, MBTPS1, MCC, MCM3, MDN1, MED13L, MED23, MEIS2, METTL2A, METTL2B, MFAP1, MIA2, MICAL2, MICALL1, MIEF1, MIER1, MIER2, MIMS1, MKNK1, MKRN2, MLKL, MLLT10, MOCS3, MON1B, MORC3, MORF4L2, MPHOSPH10, MREG, MRFAP1, MRM1, MRPL12, MRPL22, MRPL44, MRPS18A, MRPS2, MRPS30, MRTO4, MSL3B, MST1R, MTLN, MTM1, MTREX, MUL1, MUS81, MXD4, MYLK, MYNN, MYRF, MYSM1, NAXD, NBPF1, NCOA6, NDC1, NDUFV3, NECAP1, NECAP2, NEIL3, NEK3, NETO2, NFKB1, NFKB2, NINL, NISCH, NKAP, NKTR, NKX2-6, NLE1, NLK, NLRX1, NOC3L, NOPCHAP1, NOS1AP, NR2C1, NR2C2, NR2C2AP, NR2F2, NSUN6, NTAQ1, NTMT1, NUBP1, NUDT12, NUDT18, NUDT6, NUF2, NUMBL, NUP37, NUP50, NUP54, NUSAP1, NXN, OPHN1, ORC1, ORMDL3, OSBPL10, OSBPL2, OSBPL3, P3H4, PAIP1, PAK1IP1, PALD1, PALS1, PAQR7, PARP16, PASK, PAXBP1, PAXIP1, PBXIP1, PCGF6, PCIF1, PCM1, PDCL, PDLIM2, PDXK, PDZD8, PELI2, PELI3, PER2, PGBD1, PGRMC2, PHF14, PHLDB3, PIBF1, PIGA, PIKFYVE, PILRB, PISD, PJA1, PKD2, PLA2G6, PLCG1, PLEKHG5, PLEKHH1, PLEKHM2, PLEKHO1, PLPP2, PLPP6, PLXNB2, PMS2, PNISR, POFUT2, POLH, POLR1C, POMGNT2, PPCDC, PPIG, PPIL2, PPM1A, PPM1K, PPM1L, PPP1R12C, PPP1R14C, PPP1R3E, PPP2R2A, PPP2R5E, PPP4R1, PPP6R1, PPWD1, PRDM4, PRIM1, PRKCD, PRKCZ, PROC, PRODH, PROM1, PRPF4, PRPF6, PRRC1, PRSS23, PRXL2C, PSD3, PSEN2, PSMA5, PSMC2, PSME4, PSMG3, PSRC1, PTDSS2, PTPDC1, PTPN23, PTPN4, PTPRK, PUS10, QNG1, QSOX2, QTRT2, R3HCC1L, RAB1A, RAB23, RAB30, RABGAP1, RAD17, RAD18, RAD51C, RALGAPA2, RAP1B, RARG, RASA2, RASSF3, RASSF5, RBBP6, RBL1, RBM15B, RBM26, RBM27, RBMX2, RBPJ, RDX, RECQL5, RELCH, RERE, RFC4, RFT1, RFX2, RGL2, RGS16, RHOB, RIMBP2, RIMKLA, RING1, RIOK2, RIPK3, RITA1, RMI1, RNF111, RNF149, RNF207, RNF25, RNF31, RNF38, RNF41, RNF8, RNFT2, RNGTT, RP9, RPF2, RPGR, RPRD1B, RRP7A, RSF1, RTKN2, RTN4IP1, RXRB, RYK, SACS, SAMD8, SATB2, SAV1, SBF2, SCAMP2, SCML2, SCN8A, SDAD1, SDC2, SDF2, SDSL, SEC23IP, SECISBP2L, SEL1L, SEMA4G, SENP5, SERF1B, SERTAD2, SETD1B, SETD2, SF3B3, SFPQ, SGF29, SGO1, SH2B1, SIAH2, SINHCAF, SIT1, SKIL, SLC11A2, SLC12A8, SLC25A14, SLC25A15, SLC25A33, SLC25A38, SLC29A2, SLC35B4, SLC35C1, SLC39A3, SLC40A1, SLC43A1, SLC43A3, SLC52A2, SLC60A2, SLC9A8, SMCHD1, SMN1, SMOX, SMPD3, SMPD4, SNAPC2, SNIP1, SNTB2, SNX18, SNX2, SNX21, SNX33, SNX9, SOAT2, SOCS7, SP2, SP4, SPATA17, SPC24, SPOPL, SPOUT1, SPPL3, SPRN, SPRTN, SPTLC2, SPTY2D1, SRF, SS18, ST18, ST7, STK11, STK11IP, STRN, STX6, STXBP3, STXBP5, SUGP1, SURF2, SUV39H1, SVEP1, SYK, SYS1, SYTL2, TACC3, TAF1C, TAF3, TAF4, TAF4B, TAF8, TAOK3, TATDN2, TBL2, TBL3, TBPL1, TBXT, TCERG1, TCF19, TCP11L1, TCP11L2, TDG, TDRD3, TDRD7, TEP1, TERF2, TES, TESK2, TET2, TEX2, TEX264, TFG, TGDS, TGFB2, TGIF1, THNSL1, TIAM1, TIMM21, TIMM8A, TLCD5, TLNRD1, TM2D2, TMCO4, TMEM120B, TMEM161B, TMEM169, TMEM184A, TMEM185A, TMEM187, TMEM198, TMEM216, TMEM44, TMEM53, TNFAIP2, TNIK, TOR1AIP2, TOX4, TRA2B, TRABD, TRAK2, TRAPPC11, TRAPPC4, TRAPPC8, TRIM23, TRIM4, TRIM62, TRIM65, TRIOBP, TRMT1L, TRMT2A, TRMT61B, TRPS1, TRPV6, TSEN2, TSHZ1, TSPAN11, TSPAN12, TSPYL1, TSR1, TSTD2, TTC23, TTC5, TTL, TUBA1C, TUBB4B, TUBD1, TUBGCP5, TUT4, TUT7, TXNDC9, TYRO3, TYSND1, U2AF1, UACA, UBB, UBE2B, UBE2D2, UBE2J2, UBE2Z, UBN2, UBQLN2, UBR1, UGT8, UNC50, URB1, USF3, USP12, USP32, USP33, UTP23, VEZT, VPS13D, VPS4B, VPS72, VSNL1, VTI1A, VWA2, WASHC2A, WASHC2C, WASL, WDFY3, WDR20, WDR25, WDR26, WDR36, WDR45B, WDR59, WDR76, WEE1, WHRN, WNK1, WRAP53, WTIP, XKR4, XPC, XRCC3, XRRA1, YDJC, YEATS2, YIPF5, YTHDF2, YWHAG, YY1, ZBED5, ZBTB10, ZBTB22, ZBTB39, ZBTB5, ZCCHC10, ZCCHC24, ZDHHC1, ZDHHC6, ZER1, ZFC3H1, ZFHX4, ZFP1, ZFYVE26, ZFYVE28, ZGPAT, ZMYM2, ZMYND19, ZNF100, ZNF133, ZNF140, ZNF141, ZNF143, ZNF189, ZNF20, ZNF254, ZNF26, ZNF267, ZNF276, ZNF30, ZNF335, ZNF337, ZNF350, ZNF354B, ZNF367, ZNF395, ZNF397, ZNF440, ZNF451, ZNF461, ZNF486, ZNF490, ZNF524, ZNF527, ZNF564, ZNF569, ZNF570, ZNF571, ZNF579, ZNF581, ZNF589, ZNF598, ZNF619, ZNF623, ZNF668, ZNF670, ZNF681, ZNF706, ZNF724, ZNF75A, ZNF76, ZNF766, ZNF780B, ZNF783, ZNF83, ZNF830, ZNF841, ZNF845, ZNF875, ZSCAN20, ZSCAN22, ZSWIM6, ZZEF1
Column: 41598_2024_58196_MOESM2_ESM.xls-Control_vs_sulfide_4_subex-Feature_ID_3

Paper: PMC10985088 (part 1 of 2)
